Paper: PMC3565810
Gene lists read by software from the paper's tables and supplementary files (Rummagene). Names were converted to human gene symbols, whatever the organism studied; row order is not kept.

Column: tp2012102a.nxml--Unnamed_2
Caption: (mean number per family: 3.2 range: 0–9), all confirmed by Sanger sequencing, were detected (**Table 2**)  Summary of rare, possibly deleterious variants located in shared regions on chromosome XMXRA5TXLNGPHKA2GPR64SAT1KIAA1210ODZ1AFF2NHSIGSF1MAGEA4FAM3ACCDC22PPP1R3FHUWE1MAGEE1KLHL13FGF13SLC6A8RENBPPLXNA3RBM3BCAP31CT47B1KAL1TSPYL2PHF8FAM123BPLXNB3SYN1APEX2FUNDC2TMLHETROGABRE
Genes (35): ADGRG2 AFF2 AMER1 ANOS1 APEX2 BCAP31 CCDC22 CT47B1 FAM3A FGF13 FUNDC2 GABRE HUWE1 IGSF1 KIAA1210 KLHL13 MAGEA4 MAGEE1 MXRA5 NHS PHF8 PHKA2 PLXNA3 PLXNB3 PPP1R3F RBM3 RENBP SAT1 SLC6A8 SYN1 TENM1 TMLHE TRO TSPYL2 TXLNG

Column: tp2012102x5.xls-Sup_Table_B_Indels-Gene_name
Caption: Click here for additional data file
Genes (195): ACE2 ADGRG4 ALG13 AMER1 AP1S2 APEX2 APOOL ARHGAP4 ARMCX1 ARMCX2 ATG4A ATP11C ATRX AVPR2 BCAP31 BCLAF3 BCOR BEX5 BGN BMP15 BRCC3 BRS3 BRWD3 CA5B CCNB3 CCNQ CD99L2 CENPI CFAP47 CHM CLCN4 CLCN5 CLDN2 CNKSR2 COL4A6 CPXCR1 CRIPTO3 CT47B1 DCAF8L1 DCX DGKK DIAPH2 DKC1 DMD DRP2 DUSP9 DYNLT3 EDA2R EFHC2 EFNB1 FGF13 FLNA FMR1 FRMPD4 FUNDC1 G6PD GABRA3 GAGE2E GK GPC3 GPC4 GPKOW GPR50 GRIA3 GRPR HCFC1 HDAC8 HMGB3 HNRNPH2 HS6ST2 IDH3G IDS IGSF1 IL13RA1 IL13RA2 INTS6L ITM2A JADE3 KDM5C KDM6A KLF8 KLHL15 KLHL4 L1CAM LAMP2 LRCH2 MAGEA12 MAGEA4 MAGEB2 MAGEB3 MAGEB6 MAGEC1 MAGEC2 MAGEC3 MAGIX MAOA MAP3K15 MBTPS2 MCF2 MCTS1 MED14 MID1 MID2 MORF4L2 MOSPD2 MPP1 MTMR1 MXRA5 NHS NKAP NOX1 OCRL OTC P2RY10 PCDH11X PCYT1B PDHA1 PDK3 PHEX PHF6 PHF8 PHKA1 PIGA PIR PLP1 PLXNB3 PNCK PNPLA4 POLA1 PRAF2 PRKX RAB40A RAB9B RBBP7 RBMX RENBP RLIM RPGR RPL10 RPS4X RPS6KA6 RTL3 RTL4 SCML1 SH2D1A SLC6A8 SLC9A6 SLITRK2 SLITRK4 SMS SPANXN2 SPANXN4 SSX1 SSX2 SSX3 STARD8 SYTL5 TAB3 TBL1X TCEAL6 TENM1 TEX13A TFDP3 TFE3 TIMM8A TKTL1 TMEM164 TMEM185A TMEM255A TMEM35A TMEM47 TRAPPC2 TRO TSPYL2 TXLNG UBE2NL USP9X UTP14A VBP1 VCF2 VCX3A VEGFD VMA21 WAS WDR13 WWC3 XG XIAP ZC3H12B ZFX ZMAT1 ZNF185 ZNF41 ZNF674 ZXDA

Column: tp2012102x4.xls-Sup_Table_A_SNPs-Gene_name
Caption: Click here for additional data file
Genes (642): ABCB7 ABCD1 ACE2 ACOT9 ACSL4 ADGRG2 ADGRG4 AFF2 AGTR2 AIFM1 AKAP4 ALAS2 ALG13 AMELX AMER1 AMMECR1 AMOT ANOS1 AP1S2 APEX2 APLN APOO APOOL AR ARAF ARHGAP36 ARHGAP4 ARHGAP6 ARHGEF6 ARL13A ARMCX1 ARMCX2 ARMCX3 ARMCX4 ARMCX5 ARR3 ARSD ARSF ARSH ARSL ASB11 ASB12 ASB9 ATG4A ATP11C ATP1B4 ATP2B3 ATP6AP1 ATP6AP2 ATP7A ATRX ATXN3L AVPR2 AWAT1 AWAT2 BCAP31 BCLAF3 BCOR BCORL1 BEND2 BEX1 BEX2 BEX4 BEX5 BGN BMP15 BRWD3 BTK C1GALT1C1 CA5B CACNA1F CAPN6 CASK CBLL2 CCDC120 CCDC160 CCDC22 CCNB3 CD40LG CD99L2 CDK16 CDKL5 CENPI CETN2 CFAP47 CFP CHIC1 CHM CHRDL1 CHST7 CITED1 CLCN4 CLCN5 CLDN2 CLIC2 CNGA2 CNKSR2 COL4A5 COL4A6 CPXCR1 CRIPTO3 CSAG1 CSTF2 CT45A1 CT45A5 CT47A6 CT47B1 CT55 CTAG2 CTPS2 CUL4B CXorf38 CXorf58 CXorf65 CXorf66 CYBB CYLC1 CYSLTR1 DACH2 DCAF12L1 DCAF12L2 DCAF8L1 DCAF8L2 DCX DDX3X DDX53 DGAT2L6 DGKK DIAPH2 DIPK2B DKC1 DLG3 DMD DNAAF6 DNASE1L1 DOCK11 DRP2 DUSP21 DUSP9 DYNLT3 EBP EDA EDA2R EFHC2 EFNB1 EGFL6 EIF1AX EIF2S3 ELF4 ELK1 EMD ENOX2 EOLA1 EOLA2 ERAS ERCC6L ESX1 F8 F9 FAAH2 FAM120C FAM199X FAM3A FAM47A FAM47B FAM47C FAM50A FAM9A FAM9B FAM9C FANCB FATE1 FGD1 FGF13 FHL1 FLNA FMR1 FMR1NB FOXO4 FOXP3 FOXR2 FRMD7 FRMPD4 FTHL17 FTSJ1 FUNDC1 FUNDC2 G6PD GAB3 GABRA3 GABRE GABRQ GAGE1 GAGE10 GAGE12E GAGE12F GAGE12J GAGE2A GAGE2C GAGE2E GAGE8 GATA1 GCNA GDI1 GDPD2 GEMIN8 GK GLA GLOD5 GLRA2 GLUD2 GNL3L GPC3 GPC4 GPKOW GPM6B GPR101 GPR119 GPR143 GPR173 GPR174 GPR50 GPR82 GPRASP1 GPRASP2 GPRASP3 GRIA3 GRIPAP1 GRPR GSPT2 GUCY2F GYG2 H2BW1 H2BW2 HAUS7 HCCS HCFC1 HDAC6 HDAC8 HDX HEPH HMGB3 HPRT1 HS6ST2 HTATSF1 HTR2C HUWE1 IDH3G IDS IGBP1 IGSF1 IKBKG IL13RA1 IL13RA2 IL1RAPL1 IL1RAPL2 INTS6L IQSEC2 IRAK1 IRS4 ITIH6 ITM2A JADE3 KCND1 KCNE5 KDM5C KDM6A KIAA1210 KIF4A KLF8 KLHL13 KLHL15 KLHL34 KLHL4 KRABD4 L1CAM LAGE3 LAMP2 LANCL3 LAS1L LDOC1 LHFPL1 LONRF3 LPAR4 LRCH2 LUZP4 MAGEA1 MAGEA10 MAGEA11 MAGEA12 MAGEA2 MAGEA3 MAGEA4 MAGEA6 MAGEA8 MAGEB1 MAGEB10 MAGEB16 MAGEB18 MAGEB2 MAGEB3 MAGEB4 MAGEB6 MAGEC1 MAGEC2 MAGEC3 MAGED1 MAGED2 MAGEE1 MAGEE2 MAGEH1 MAGIX MAMLD1 MAOA MAOB MAP3K15 MAP7D2 MAP7D3 MBNL3 MBTPS2 MCF2 MCTS1 MECP2 MED12 MED14 MID1 MID1IP1 MID2 MMGT1 MORC4 MORF4L2 MOSPD1 MOSPD2 MPP1 MSL3 MSN MTM1 MTMR1 MTMR8 MXRA5 NAA10 NALF2 NAP1L2 NAP1L3 NDP NEXMIF NHS NHSL2 NKAP NLGN4X NOX1 NR0B1 NRK NSDHL NUDT10 NUDT11 NUP62CL NXF2 NXF2B NXF3 NXT2 NYX OCRL OFD1 OGT OPHN1 OPN1LW OPN1MW OPN1MW2 OR13H1 OTC P2RY10 P2RY4 PABIR3 PABPC1L2A PABPC1L2B PABPC5 PAGE1 PAGE2 PAGE2B PAGE3 PAGE5 PAK3 PASD1 PBDC1 PCDH11X PCDH19 PCSK1N PCYT1B PDHA1 PDK3 PDZD4 PGK1 PGRMC1 PHEX PHF6 PHF8 PHKA1 PHKA2 PIGA PIM2 PIN4 PIR PJA1 PLAC1 PLP1 PLP2 PLS3 PLXNA3 PLXNB3 PNCK PNMA3 PNMA5 PNPLA4 POF1B POLA1 PORCN POU3F4 PPEF1 PPP1R3F PPP4R3C PQBP1 PRAF2 PRDX4 PRICKLE3 PRKX PRPS2 PRR32 PRRG1 PRRG3 PTCHD1 PUDP PWWP3B RAB33A RAB39B RAB40A RAB41 RAB9B RADX RAI2 RAP2C RBBP7 RBM10 RBM3 RBM41 RBMX RBMXL3 RENBP REPS2 RGN RHOXF2 RHOXF2B RIBC1 RIPPLY1 RLIM RNF113A RP2 RPA4 RPGR RPL10 RPS4X RPS6KA3 RPS6KA6 RRAGB RS1 RTL3 RTL4 RTL5 RTL8A RTL8B RTL9 SAGE1 SASH3 SAT1 SATL1 SCML1 SCML2 SERPINA7 SERTM2 SH2D1A SH3BGRL SH3KBP1 SHROOM2 SHROOM4 SLC10A3 SLC16A2 SLC25A43 SLC25A5 SLC25A53 SLC35A2 SLC38A5 SLC6A14 SLC6A8 SLC7A3 SLC9A6 SLC9A7 SLITRK2 SLITRK4 SMARCA1 SMC1A SMS SNX12 SOWAHD SOX3 SPACA5 SPANXC SPANXD SPANXN1 SPANXN2 SPANXN3 SPANXN4 SPANXN5 SPIN2A SPIN2B SPIN3 SRPK3 SRPX SRPX2 SSX1 SSX2 SSX2B SSX3 SSX4 SSX5 SSX7 STAG2 STARD8 STEEP1 STK26 STS SUPT20HL2 SYAP1 SYN1 SYP SYTL4 SYTL5 TAB3 TAF1 TAF7L TAF9B TASL TBC1D25 TBC1D8B TBL1X TBX22 TCEAL2 TCEAL3 TCEAL4 TCEAL7 TCEANC TENM1 TENT5D TEX11 TEX13A TFDP3 TFE3 TGIF2LX THOC2 TIMM17B TIMP1 TKTL1 TLR7 TLR8 TMEM164 TMEM185A TMEM187 TMEM255A TMEM35A TMEM47 TMLHE TMSB15A TMSB4X TNMD TRAPPC2 TREX2 TRMT2B TRO TRPC5 TSPAN6 TSPAN7 TSPYL2 TSR2 TXLNG UBA1 UBE2NL UBL4A UBQLN2 UPF3B UPRT USP11 USP26 USP51 USP9X UTP14A VBP1 VCF2 VCX VCX2 VCX3A VCX3B VEGFD VGLL1 VMA21 VSIG1 VSIG4 WDR13 WDR44 WDR45 WNK3 WWC3 XAGE3 XG XIAP XK XKRX XPNPEP2 YIPF6 YY2 ZBTB33 ZC3H12B ZC4H2 ZCCHC18 ZDHHC15 ZDHHC9 ZFP92 ZFX ZMAT1 ZMYM3 ZNF157 ZNF185 ZNF275 ZNF280C ZNF41 ZNF449 ZNF630 ZNF674 ZNF711 ZNF75D ZNF81 ZRSR2 ZXDA ZXDB
